Paper: PMC5740757
Source: Rummagene, which extracts columns of genes from supplementary tables. Genes are given as human symbols even where the study used another organism, and not in the table's order.

Column: etm-14-06-5464.nxml--Target_gene; etm-14-06-5464.nxml--Unnamed_3
Caption: binding sites of miR-1270 to the 3′-UTR of these target genes are presented in **Table III**  Putative binding sites of miR-1270 in the predicted target genes in humanshsa-miR-1270KRASFOSL2MEF2CIRF8SP1IKBKBRASSF5ABL1STAT2
Genes (9): ABL1 FOSL2 IKBKB IRF8 KRAS MEF2C RASSF5 SP1 STAT2
